Paper: PMC7898062
Source: Rummagene, which extracts columns of genes from supplementary tables. Genes are given as human symbols even where the study used another organism, and not in the table's order.

Column: fphar-12-601404.nxml--Primer
Caption: (Coralville, IA). The sequences of specific primer used for each gene are listed in **Table 1**  Primer sequences used for quantitative real time-polymerase chain reaction in the current studyIL-1βIL-6TNF-αIFN-γLIFFASSTAT1STAT2STAT3β-actin
Genes (6): FAS, IL6, LIF, STAT1, STAT2, STAT3
